Paper: PMC4021073
Gene lists read by software from the paper's tables and supplementary files (Rummagene). Names were converted to human gene symbols, whatever the organism studied; row order is not kept.

Column: 1471-2407-14-278-S4.xlsx-Sheet1-Supplementary_Table_S5_Genes_with_GATA3_ChIP-seq_peak_within_10kb_from_transcription_start_site_TSS
Caption: however, individual genes that differed substantially in GATA3 enrichment between cell lines (Additional file **4**)  Additional file 4: Table S5Genes with GATA3 ChIP-seq peak within 10 kb from transcription start site (TSS)  Click here for file
Genes (683): AANAT, ABCA10, ABCA13, ABCD4, ABTB2, ACCS, ACOT6, ACTA2, ACTB, ACTL6A, ADAMTS1, ADAMTS8, ADCY8, ADIPOQ, ADISSP, ADK, ADNP2, ADPRH, AGPAT1, AGPAT5, AGXT2, AKAP8L, ALDH18A1, ALPL, AMBN, ANKFN1, ANKK1, ANKRD22, ANKRD40, ANKUB1, ANPEP, ANXA11, AP1G1, AP2B1, APLP2, APOBEC4, APP, AQP1, ARAF, ARF6, ARFGEF2, ARHGAP35, ARHGEF12, ARHGEF9, ARID2, ARID3A, ARL14, ARMC8, ASB13, ATF3, ATF4, ATG2A, ATP10A, ATP11B, ATP13A3, ATP5F1B, ATXN2L, ATXN7L3B, B3GALT2, BAG2, BARHL2, BCAN, BCL6, BFSP2, BPNT1, BRINP3, BSX, BTG4, BTNL2, C11orf65, C2CD5, C6orf58, C9orf152, CA4, CAPRIN2, CASC3, CBFA2T2, CBL, CCDC50, CCDC81, CCL28, CCM2, CCM2L, CCND1, CCNO, CCR2, CCSAP, CD82, CD8A, CDC123, CDC25C, CDC6, CDK12, CDK13, CDK17, CDKN2B, CEP135, CEP295, CEP63, CEP83, CHKA, CHRNA10, CHST11, CISD3, CLDN1, CLDN25, CLDND1, CLN8, CLPSL2, CLTC, CNOT12, CNOT6L, COASY, COL2A1, COPB2, COPZ1, COX7B2, COXFA4L2, CP, CPLX2, CRABP2, CRCT1, CREB5, CREG1, CRH, CRHR1, CRISPLD1, CST11, CST9, CTNND1, CX3CR1, CYB5B, CYBRD1, CYSRT1, DAB2, DAB2IP, DCAF10, DDX23, DDX27, DEFB132, DENND11, DGAT1, DHCR7, DLG2, DMTF1, DNAAF9, DNAH8, DND1, DOCK9, DRAP1, DRC12, DRC9, DSCAML1, DUSP14, DYNLRB1, EBAG9, EDEM2, EEFSEC, EFCAB11, EFR3A, EHHADH, EIF4A2, EIF4EBP2, ELAC2, ELL2, ENDOU, ENOX1, EP400, EPB41L4A, EPHA2, EPHB3, EPHX1, EPM2AIP1, EPN2, EPS15, ERCC6, ERICH5, ERO1B, EVPLL, EXOC6, EXPH5, FAABTP, FADS6, FAM171B, FAM174B, FAM216A, FAM91A1, FBRS, FBXL5, FBXO32, FCRLB, FDPS, FER, FGFBP2, FILIP1L, FJX1, FKBP5, FLCN, FNTA, FRA10AC1, FXYD4, GAB2, GALNT10, GALT, GAS2, GATA6, GDF11, GGA1, GGPS1, GHITM, GHRH, GLDC, GLUD1, GLYATL1, GLYATL3, GNAI1, GNAQ, GNB4, GOLGA7B, GON7, GOPC, GOSR1, GPC6, GPX8, GRAMD1B, GREM2, GRHL3, GRIK4, GRPEL2, GRPR, GSE1, GSPT1, GTPBP8, H2AC1, H2BC17, H3-4, H3C12, H4C1, H4C8, HAVCR1, HDAC9, HDGF, HEATR6, HERC1, HGSNAT, HIP1R, HMGCS1, HMGXB3, HMGXB4, HNRNPH3, HOXA3, HOXB2, HOXC10, HPS6, HROB, HSBP1, HSD17B12, HSD17B2, HSPA13, HYLS1, IFT80, IGF1, IGIP, IL21R, IL31RA, IL6R, IL6ST, ILK, INHBA, INPP5D, INTS7, IRF6, ITGAM, ITM2B, JADE3, JDP2, JKAMP, JPH1, JTB, KAZALD1, KCNH5, KCNJ1, KCNJ5, KCNJ9, KCNN2, KCTD1, KCTD6, KIAA0232, KIAA1958, KICS2, KIF12, KIF13B, KIF16B, KIF22, KIF6, KLF8, KLHL38, KLHL42, KLRG2, KPRP, KRR1, KRT12, KRTAP5-7, LARGE2, LARP4B, LASP1, LBR, LCLAT1, LCNL1, LEPROT, LHFPL6, LINGO4, LMNA, LMOD1, LNPEP, LONP2, LRRK2, LRRTM3, MAGIX, MAP1LC3B2, MAP2, MAP6D1, MAPKAPK5, MATN3, MBL2, MBLAC2, MC5R, MCL1, MDM2, METTL15, METTL23, MFAP3L, MGAT2, MIER1, MMP12, MMP28, MMRN2, MPC2, MRPL34, MRPL47, MRPS18A, MS4A15, MS4A2, MTA2, MTOR, MUSK, MYBL1, MYL6, MYNN, NADK2, NBR1, NCAM2, NEK2, NELFCD, NFIA, NFYB, NIN, NIPSNAP2, NIPSNAP3B, NMNAT3, NNMT, NOD2, NOL4, NPAT, NPBWR1, NRM, NSRP1, NUDT17, NUDT18, NXPE1, OCA2, OR5B3, OR8B12, OR8H2, ORMDL3, OSGIN1, OSTF1, OTOP3, OTUB2, OTUD6B, P2RX4, P2RY13, PACSIN3, PADI4, PAICS, PAMR1, PAPSS2, PARP4, PARP8, PATL2, PATZ1, PAWR, PBX1, PCDH17, PCDHA1, PCDHAC1, PCDHB2, PCDHGA7, PCDHGB1, PCDHGC4, PCNX1, PCOLCE2, PCYT2, PDCD10, PDCD4, PDIK1L, PDRG1, PECR, PGAM1, PGCKA1, PGR, PHC2, PHC3, PHF20, PHLDA2, PI4KA, PIF1, PIGM, PIGV, PKNOX2, PLAAT4, PLCE1, PLEKHF2, PLEKHG5, PLEKHO1, PLIN5, PLSCR4, PLXDC1, PNMT, POGLUT2, POGLUT3, POLA1, POLE3, POLR2G, POU2F1, PPM1D, PPP1R9B, PPP2CB, PPP4R4, PPP6R3, PQBP1, PRC1, PRDM11, PREX1, PRKAA1, PRLR, PROX2, PRRG4, PRXL2A, PSKH1, PSMD2, PSORS1C1, PSTPIP2, PTGES3, PTK2B, PTPMT1, PTPN14, PTS, PUM2, PXDNL, PXK, PXYLP1, PYDC2, RAB11A, RAB11FIP1, RAB35, RAB38, RAB39A, RAB4A, RAB5C, RABEPK, RAMP2, RANBP3L, RAP1B, RARB, RARG, RASA1, RASAL2, RASSF9, RBBP7, RBM18, RBMS3, RCN1, RDH11, REXO2, RFC4, RFLNA, RFX5, RGL3, RGS14, RGSL1, RHOBTB1, RIN2, RITA1, RLN3, RNF144B, RNF168, RNF19A, RNF34, RNF8, RNPEP, ROBO3, ROPN1L, RORA, RPL14, RPRD1B, RPS17, RREB1, RUBCN, RUNX1, RUSC2, RXRA, SATB1, SC5D, SCGB1D2, SEC14L6, SEMA3E, SEMA4A, SENP2, SERINC4, SERPINA1, SERPINA6, SERPINI1, SETD9, SGCD, SGPP1, SHCBP1L, SHROOM3, SIK2, SIRAL1, SLC15A3, SLC16A1, SLC22A23, SLC25A26, SLC25A48, SLC3A2, SLC43A1, SLC43A3, SLC49A3, SLC4A7, SLC61A1, SLC6A6, SLC9A8, SLITRK5, SLN, SMAP2, SMIM11, SNRK, SNRPB, SNRPF, SNX6, SOD1, SOX13, SPA17, SPAG4, SPATS2, SPHK1, SPINK13, SPINK14, SPINK5, SPINK7, SPOP, SPTB, SQLE, SRD5A3, SREK1, SRSF6, SSTR2, ST14, ST3GAL4, STAG1, STARD13, STAT5A, STK4, STT3B, STX3, SVIP, SYCP2, SYN1, SYT15, SYVN1, TACR1, TARS1, TBCCD1, TBK1, TBPL2, TBX1, TCL1A, TCL1B, TEFM, TESMIN, TET1, TFAP2B, TFPI2, TGFB1I1, THAP1, THOC1, THOP1, THRSP, TIPARP, TIPRL, TLE6, TLR9, TMCO1, TMEM109, TMEM121, TMEM123, TMEM135, TMEM45A, TMEM68, TNFSF15, TNKS2, TNRC6A, TP53BP1, TPST1, TRAK1, TRAPPC9, TRDMT1, TRIM59, TRPC4AP, TRPM8, TSLIG2, TSPAN12, TSTD1, TTF2, TTLL5, TUBG2, UAP1, UBE2C, UBE2E1, UBE2K, UFC1, USF1, USP53, VASH2, VAV3, VCPKMT, VDR, VGLL4, VN1R1, VPS13C, VPS13D, VPS33B, VSIG10L, VWA5A, WBP1L, WDR26, WDR55, WDR75, WFIKKN2, WSB2, WWC1, WWC3, XAB2, XRN1, YAF2, ZBED5, ZBED8, ZBTB16, ZBTB37, ZBTB41, ZBTB44, ZDHHC5, ZFAT, ZNF107, ZNF24, ZNF253, ZNF267, ZNF268, ZNF329, ZNF397, ZNF48, ZNF579, ZNF585B, ZNF587, ZNF680, ZNF684, ZNF718, ZNF81, ZNF829, ZNF92, ZNHIT3, ZWINT

Column: 1471-2407-14-278-S4.xlsx-Sheet1-Unnamed_1
Genes (1645): A2ML1, A4GALT, AAK1, ABAT, ABCB1, ABCC2, ABCF1, ABCF2, ABCG4, ABHD4, ACBD3, ACBD6, ACER2, ACIN1, ACKR5, ACP3, ACP5, ACP7, ACSL3, ACSL4, ACSM1, ACSS3, ACTR1B, ACVR2A, ADAM12, ADAM2, ADAM29, ADAMTS17, ADAMTSL4, ADCY5, ADCY9, ADGRF4, ADGRG4, ADIPOR2, ADO, ADORA3, AFAP1, AFF1, AFTPH, AGFG1, AGFG2, AGTR1, AGXT, AHCYL1, AIP, AJAP1, AJUBA, AKAP19, AKIRIN2, AKT1S1, ALDH1A2, ALDH1A3, ALDH2, ALDH3B2, ALDH5A1, ALDOA, ALLC, ALOX5AP, ALYREF, AMIGO2, AMMECR1L, AMN1, AMOT, AMPD2, AMZ2, ANKS6, ANOS1, ANP32A, ANXA13, ANXA2, ANXA3, AP2A2, AP3S2, AP5S1, APEX1, APLN, APOL6, APOLD1, AQP3, AR, ARAP2, ARF3, ARHGAP10, ARHGAP15, ARHGAP8, ARHGEF3, ARID3B, ARL8A, ARMC5, ARMC9, ARMCX4, ARMH4, ARNT, ARPC4, ARRDC1, ART4, ASB4, ASIC3, ASNSD1, ASPA, ASPRV1, ATF1, ATF7IP2, ATG10, ATG14, ATG16L1, ATG9B, ATL1, ATP11C, ATP2A3, ATP2C2, ATP6V0A1, ATP6V0A2, ATP6V0D2, ATP8A1, ATP8B1, ATP8B2, ATP8B4, ATRIP, ATXN3L, ATXN7, ATXN7L1, ATXN7L3, AVIL, AZI2, AZIN1, B2M, B3GALNT1, B3GALT5, B3GNT8, BAALC, BANK1, BARX2, BCAP29, BCAR3, BCKDHA, BCL10, BCL11B, BCL7C, BCR, BDKRB1, BDKRB2, BEND3, BIK, BIN2, BIN3, BLCAP, BMERB1, BMP5, BMP7, BMP8B, BNC1, BOD1L2, BPGM, BRI3, BTN3A3, C10orf67, C11orf91, C12orf43, C16orf46, C16orf54, C16orf86, C18orf21, C19orf12, C19orf33, C1GALT1, C1QA, C1QBP, C1QTNF6, C1QTNF9, C3orf49, C8orf74, C9, CA1, CA5A, CACNG1, CACNG4, CALB2, CALCR, CALML3, CALML5, CALR3, CAMK1G, CAMK2G, CAMK4, CAMTA1, CAND1, CAPN1, CAPN13, CAPN14, CAPN5, CAPNS1, CAPS2, CARMIL1, CASD1, CASP14, CASQ2, CAST, CASTOR1, CATSPERB, CAV3, CBX5, CCDC122, CCDC177, CCDC33, CCDC34, CCDC43, CCDC47, CCDC57, CCDC69, CCDC70, CCDC83, CCDC88B, CCDC88C, CCN2, CCNA2, CCNL1, CCNP, CCNYL1, CCR4, CD109, CD164, CD2BP2, CD300LF, CD36, CD3E, CD4, CD58, CD63, CDADC1, CDC42SE1, CDC50A, CDH4, CDIPT, CDK18, CDK3, CDKL4, CDR2, CDYL, CEACAM19, CEBPA, CELA2A, CELSR2, CEMIP2, CENPA, CENPC, CEP20, CETN3, CFAP410, CFB, CGGBP1, CHAT, CHI3L2, CHLSN, CHML, CHMP3, CHN1, CHPF2, CHST12, CHST4, CHST7, CIART, CIB2, CIB3, CIDEC, CIMAP1C, CIMIP1, CIMIP6, CITED4, CKAP2L, CLASP1, CLCN3, CLDN14, CLDN22, CLDN24, CLDN9, CLEC3A, CLK4, CLU, CLUL1, CMKLR2, CMTM4, CMTR2, CMYA5, CNBD1, CNDP1, CNIH1, CNIH4, CNKSR1, CNNM3, CNNM4, CNOT1, CNP, COA1, COA5, COBLL1, COG3, COG6, COL4A5, COLEC12, COMMD7, COPS8, COQ6, COQ8B, CORO2A, COX10, COX5A, COX6C, COX7A2L, CPA3, CPA6, CPEB1, CPN1, CPNE5, CPNE6, CPS1, CRABP1, CRADD, CRAT, CREBL2, CREBZF, CREM, CRISP1, CRISP2, CRTC3, CRYBA1, CRYBA2, CRYBG2, CRYGA, CRYGC, CRYGS, CSDE1, CSF1R, CSF3R, CSPP1, CSRNP1, CSRNP2, CSTB, CSTF2T, CTAGE1, CTCFL, CTLA4, CTNNBL1, CTSH, CTSK, CTSV, CTXN1, CUL4B, CX3CL1, CXADR, CXCL17, CXCL9, CXCR1, CXXC5, CYB5R1, CYP1A1, CYP26A1, CYP2C18, CYP3A43, CYP4F11, CYP4X1, CYSTM1, CYTH3, CYTIP, D2HGDH, DAAM1, DAPK1, DBF4, DBN1, DBT, DBX1, DCAF15, DCAF5, DCAF7, DCLRE1B, DCPH1, DCTN1, DDC, DDI2, DDIT4, DDX47, DDX49, DDX60L, DECR1, DEDD, DEFB119, DEGS1, DEK, DENND1B, DENND2D, DENND6A, DEPP1, DGAT2, DGLUCY, DHRS7, DHX30, DICER1, DIDO1, DIS3L2, DISP3, DLC1, DLST, DLX1, DMBT1, DMP1, DMRTA1, DMXL1, DNAAF11, DNAAF5, DNAH3, DNAI1, DNAI2, DNAJA1, DNAJB9, DNASE1, DNASE1L1, DNMBP, DOCK11, DOK4, DPEP2, DPM1, DPT, DRC10, DRC11, DRG2, DSCAM, DSG4, DST, DSTYK, DTNA, DUSP22, DUT, DYNC2I1, DYNLT4, E2F8, EAF1, ECE1, EDEM1, EDN1, EDN3, EDRF1, EEF1A1, EEIG2, EFCAB14, EFHB, EFHD1, EFHD2, EFNA5, EFR3B, EGLN3, EGR3, EHD4, EID1, EIF2AK1, EIF2AK2, ELAPOR1, ELF1, ELMO3, ELOVL4, ELP2, EMILIN2, ENC1, ENG, ENO4, ENPP2, ENTPD3, EPAS1, EPB41L1, EPB41L2, EPB42, EPHA3, EPHA7, EPYC, ERBB3, ERBB4, EREG, ERG, ERH, ERMAP, ESRRG, ESYT1, ESYT3, ETFA, ETV3, EVL, EXOC6B, EYA1, EYA3, F2RL1, FAAP24, FABP7, FAM120AOS, FAM131C, FAM13A, FAM13B, FAM168A, FAM178B, FAM184A, FAM184B, FAM193B, FAM234B, FAM241A, FAM3B, FAM3C, FAM43A, FAM53C, FANCA, FBN1, FBRSL1, FBXL18, FBXL4, FBXO11, FBXW11, FBXW8, FCAR, FCRL3, FEM1B, FER1L5, FFAR2, FGD5, FHDC1, FHIP2A, FILIP1, FKBP2, FKBP4, FLNB, FMO1, FNIP1, FNTB, FOLR1, FOXH1, FOXI1, FOXJ3, FOXK2, FOXL1, FOXN2, FOXP1, FPR3, FSCB, FSCN1, FST, FSTL4, FTCD, FTH1, FUOM, FURIN, FUT8, FYB2, FZD6, GABARAPL1, GABPB2, GABRA1, GABRP, GABRR1, GADD45A, GALK1, GALNT11, GALNT12, GALNT3, GASK1B, GATA2, GBP2, GCK, GCM2, GCNT1, GCNT4, GDAP1, GDE1, GDF15, GDF6, GEMIN4, GEN1, GFRA1, GGA2, GINM1, GINS2, GIPC1, GJC1, GJD4, GLIPR1, GLIS3, GLOD5, GLYATL2, GMEB1, GMNN, GMPPA, GNA12, GNB1, GOLPH3L, GPATCH1, GPR32, GPR39, GPR45, GPR68, GPR78, GPR87, GRAMD1A, GRB10, GRB14, GRHL1, GRID1, GRINA, GRK5, GRK7, GRWD1, GSG1L, GSN, GSTA3, GSTCD, GTF2B, GTF2IRD1, GTSF1L, GUCA2A, GUSB, H2AC8, H2AJ, H4C16, H6PD, HAAO, HABP2, HACD3, HACD4, HACL2, HAO2, HAPLN1, HASPIN, HAT1, HBA1, HCN4, HDAC5, HDAC8, HDC, HDDC2, HDGFL1, HDGFL3, HDLBP, HEBP2, HECW2, HELZ2, HERC3, HES4, HEY2, HIF1A, HIPK2, HIVEP2, HMGCS2, HMGN5, HNF4A, HNRNPA0, HNRNPA2B1, HOMER2, HOMEZ, HOXB4, HPDL, HPRT1, HRH4, HS3ST5, HS6ST2, HSF2BP, HSPA5, HTRA1, HTRA3, IBSP, ICAM5, ICOSLG, IDH3A, IFIT1, IFNGR1, IFT81, IGDCC3, IGFBP7, IGFL4, IGSF5, IGSF9, IKZF4, IL10, IL16, IL19, IL1R1, IL1RAP, IL1RN, IL20, IL22RA2, IL23R, IL24, IL2RB, IL3, IL36B, IL9, ILF3, IMP4, INAFM1, INAVA, INHA, INHBB, INSIG2, INSYN1, IQCK, IQGAP2, IRAG1, IRAK2, IRF2BPL, IRF8, IRF9, IRS1, IRS2, IRX2, ISG20, ISOC2, ITGA11, ITGA8, ITGAD, ITGAV, ITGB2, ITGB5, ITGB6, ITM2C, ITPRID1, ITPRIPL1, ITSN2, IWS1, IZUMO2, JAG1, JAML, JPT1, KAT2B, KAT7, KAZN, KCNG3, KCNJ13, KCNJ8, KCNK1, KCNK15, KCNK2, KCNN4, KCTD15, KCTD21, KDM3A, KDM6B, KEAP1, KGD4, KHNYN, KIAA0930, KIAA1191, KIAA1217, KIF11, KIF13A, KIF2A, KIF3B, KIFAP3, KIFC1, KISS1, KL, KLF10, KLF7, KLHDC10, KLHDC7B, KLHDC8A, KLHL13, KLHL35, KLHL5, KLK12, KLK14, KLK3, KLK6, KMO, KPLCE, KPNA2, KPNA7, KRT13, KRT39, KRT71, KRT73, KRT74, KRT80, KRT82, KRT9, KRTAP10-12, KRTAP5-6, LAG3, LAGE3, LAMA3, LAMB2, LAMB4, LAMP2, LAMTOR4, LAPTM4B, LATS2, LBH, LCOR, LCP1, LCTL, LDHAL6B, LDOC1, LEMD3, LENG1, LEO1, LEP, LETMD1, LGMN, LGR6, LHCGR, LIMK2, LIMS1, LIN54, LIPE, LIPH, LMAN1L, LMBR1, LMNTD1, LMO4, LMOD2, LMOD3, LMTK2, LOC728392, LOC728743, LPCAT1, LPCAT2, LPIN1, LPIN3, LPP, LRCH1, LRRC1, LRRC15, LRRC23, LRRC28, LRRD1, LRRFIP1, LRRTM2, LSM11, LSM5, LTBP1, LTK, LYNX1, LYPD3, LYRM1, LYRM2, MAB21L3, MAB21L4, MACROD1, MADD, MAGI1, MAGI3, MAL2, MAML1, MANBA, MANEA, MANSC4, MAP2K1, MAP3K8, MAP4, MAPK1, MAPRE2, MAT1A, MBNL1, MBOAT2, MBOAT7, MBTD1, MBTPS1, MCCC1, MCEMP1, MCM10, MCM4, MDH2, MEAF6, MED12L, MEF2D, METRNL, METTL16, METTL17, METTL21A, METTL3, MFAP3, MFGE8, MFN2, MFSD1, MFSD2A, MFSD6, MFSD8, MID1, MIS18BP1, MITF, MKLN1, MKX, MLPH, MMGT1, MMP13, MMS22L, MND1, MON2, MORF4L1, MREG, MRGBP, MRPL30, MRPL46, MRPL49, MRPS15, MSMB, MSS51, MSX2, MTA3, MTF1, MTFR1, MTM1, MTRR, MTUS1, MUCL3, MYB, MYBPHL, MYCN, MYEOV, MYH15, MYL12A, MYLK, MYO1B, MYO5C, MYO6, MYOF, MYOG, MYPN, N4BP1, N4BP2L2, N4BP3, NAGK, NAIF1, NANOS1, NAPEPLD, NAT1, NBEAL2, NBL1, NCALD, NCAPG, NCOR2, NDRG1, NDUFAF4, NDUFS2, NEIL2, NEK10, NEK8, NEO1, NET1, NEUROG3, NFE2L1, NFE2L2, NFIL3, NHP2, NHSL1, NKG7, NLRP5, NME1-NME2, NMI, NMUR2, NOP9, NOS2, NPC2, NPNT, NPTN, NPW, NR1D1, NR1H3, NR2E1, NR3C1, NRBP1, NRIP1, NRK, NRP1, NT5C, NT5C3A, NTMT2, NTN1, NTSR2, NUCB2, NUCKS1, NUDT9, NUP42, NUP93, NVL, OAT, OAZ3, OBP2A, OBSL1, OCLN, ODAD1, ODAM, ODC1, ODF4, OPA3, OPN4, OPRM1, OR13J1, OR2V1, OR4D1, OR4D2, OR4K5, OR6S1, OR7C2, OR8S1, ORAI2, ORAI3, ORC2, OSBPL6, OSBPL8, OSBPL9, OSCAR, OSR1, OTUD1, OTULINL, OXA1L, OXCT2, OXGR1, PABIR2, PABPC1, PABPC4L, PAFAH1B1, PAGR1, PAK1, PALD1, PAQR5, PARD3B, PARP15, PARP16, PARVB, PCDHA13, PCK2, PCMT1, PCSK6, PCTP, PDC, PDCL, PDE11A, PDE4A, PDS5A, PDZD2, PDZD8, PEDS1-UBE2V1, PEF1, PERP, PEX13, PFDN4, PGM3, PHACTR4, PHF11, PHF12, PHF13, PHLDA3, PHLPP2, PI4KB, PID1, PIGC, PIK3C2B, PIM1, PIP4P2, PIPOX, PITPNA, PITPNB, PIWIL3, PKD1L2, PKIB, PKP1, PLA2G4B, PLA2G4D, PLA2G4E, PLAAT3, PLAC1, PLCB1, PLCD1, PLCXD3, PLD1, PLEKHA5, PLEKHA6, PLEKHA7, PLEKHB2, PLEKHM3, PLEKHS1, PLIN1, PLK2, PLLP, PLOD2, PLPP7, PLXNC1, PNISR, PNKD, PNLIPRP1, PNOC, PNPLA3, PODXL, PODXL2, POFUT1, POLD4, POLI, POLR1B, POT1, POU5F1, PPEF1, PPL, PPM1H, PPP1R12B, PPP1R2, PPP1R35, PPP1R37, PPP1R3C, PPP1R3F, PPP2R3C, PPP3CC, PPT1, PRAME, PRDM4, PRDX6, PRELID3A, PRELP, PREPL, PRG4, PRKACA, PRKAG2, PRKAG3, PRKAR1B, PRKAR2B, PRKCA, PRKG2, PRKRIP1, PRLHR, PRMT5, PROCA1, PROSER2, PRPH, PRPS1, PRPS1L1, PRPSAP1, PRR14, PRR18, PRR5L, PRRT1, PRRT3, PRSS16, PRTFDC1, PSCA, PSD3, PSMA4, PSMB4, PSMB5, PSMB9, PSMD7, PSRC1, PTCH1, PTER, PTGFRN, PTGIR, PTGR1, PTGS1, PTH2R, PTHLH, PTPN4, PTPN7, PTPRB, PTPRE, PTPRF, PTPRK, PTPRR, PTTG1IP, PXN, RAB11FIP3, RAB15, RAB21, RAB24, RAB27A, RAB2B, RAB31, RAB44, RAB9B, RABEP1, RABGAP1L, RABGEF1, RABL6, RACGAP1, RAD51C, RADIL, RAET1L, RAI1, RAMAC, RANGAP1, RAP2B, RAPH1, RARRES1, RARRES2, RASGEF1C, RASL11A, RASSF5, RB1CC1, RBBP8NL, RBP1, RBX1, RCAN3, RDH16, RDX, REV1, RFC2, RFFL, RFTN1, RGPD8, RGS16, RGS22, RHBDD1, RHCG, RHO, RHOBTB3, RHOU, RHPN2, RIOX1, RIPK4, RIPOR2, RIPOR3, RLIM, RMDN3, RMI1, RMND5B, RNASE7, RNF121, RNF145, RNF19B, RNF41, ROBO1, ROCK1, ROPN1B, RPL18, RPL27, RPS19, RPS27, RPS6KA5, RPS6KB1, RPTN, RRBP1, RRM2, RRM2B, RSAD1, RSAD2, RSBN1, RSL1D1, RSU1, RTF1, RUVBL1, S100A12, SACK1A, SACK1B, SACK1G, SALL4, SAMD10, SAMD7, SASH3, SAXO4, SBK2, SCAPER, SCCPDH, SCG3, SCHIP1, SCIN, SCOC, SCUBE3, SCYL3, SDCBP, SEC11A, SEC22B, SEC31B, SEL1L, SELL, SEMA3B, SEMA4B, SEMA4C, SEMA5A, SENP8, SEPTIN12, SERPINA11, SERPINA3, SERPINB9, SERPIND1, SESTD1, SETD3, SFI1, SFMBT1, SFXN3, SGCA, SGK1, SH3BGR, SH3KBP1, SH3YL1, SHBG, SHISA9, SHQ1, SHROOM2, SHTN1, SIAH1, SIGLEC5, SIL1, SIPA1L2, SIRT4, SIVA1, SKIC3, SKIC8, SLC10A3, SLC10A6, SLC12A3, SLC16A4, SLC16A5, SLC17A9, SLC19A2, SLC1A4, SLC22A14, SLC22A15, SLC22A24, SLC22A8, SLC25A13, SLC25A24, SLC25A43, SLC25A45, SLC28A1, SLC28A2, SLC2A14, SLC2A3, SLC2A5, SLC30A8, SLC35E1, SLC35E3, SLC35H1, SLC37A3, SLC39A10, SLC39A6, SLC39A9, SLC46A2, SLC4A11, SLC4A4, SLC5A11, SLC6A4, SLC7A1, SLC7A2, SLC7A4, SLC9D1, SLCO2A1, SLCO6A1, SLITRK6, SLX4IP, SMAD3, SMARCA2, SMARCD2, SMG6, SMG8, SMOC1, SMPD4, SMPDL3A, SNAI1, SNAI2, SNED1, SNRNP48, SNRPE, SNTB2, SNTG1, SNTN, SNX13, SNX21, SNX29, SOCS2, SOX7, SOX9, SP100, SP3, SPAM1, SPARC, SPATA17, SPATA9, SPATC1L, SPATS2L, SPECC1, SPEG, SPG7, SPIN1, SPINK4, SPIRE2, SPMIP5, SPMIP8, SPOCK2, SPOPL, SPPL2A, SPRED2, SPRING1, SPRR3, SPRR4, SPSB1, SPTAN1, SPTBN1, SRP68, SRSF7, SSH1, STARD5, STAT1, STEAP3, STIM2, STK32C, STK39, STN1, STON1-GTF2A1L, STON2, STRA6, STS, STX1A, SUCLG2, SULF1, SULF2, SULT1C2, SULT2A1, SULT6B1, SUSD6, SVIL, SYBU, SYDE2, SYNPR, SYTL5, TACO1, TAF11, TAL2, TANK, TAOK3, TAS2R13, TASOR, TBC1D10A, TBC1D2, TBC1D2B, TBC1D30, TBC1D8, TBCA, TBKBP1, TBL1X, TBR1, TBX2, TCEAL3, TCF23, TCHHL1, TCIM, TCN1, TCP11L1, TDG, TDRD12, TEAD1, TECR, TEKT3, TEP1, TES, TET3, TFAP2C, TFE3, TFPI, TGFBR2, TGFBR3, TGIF1, THAP2, THOC7, THSD4, THUMPD2, TIFA, TIMP3, TINAGL1, TINCR, TIPE3, TJP2, TLCD4, TLK1, TLR2, TLR5, TLX3, TM4SF4, TM9SF4, TMBIM1, TMC1, TMCC1, TMCO4, TMED10, TMED8, TMEM120A, TMEM154, TMEM158, TMEM164, TMEM177, TMEM212, TMEM229A, TMEM238L, TMEM31, TMEM54, TMEM64, TMEM72, TMEM79, TMEM97, TMPRSS11E, TMPRSS11F, TMX4, TNFAIP8, TNFRSF10D, TNFRSF11B, TNFRSF19, TNFRSF21, TNFRSF8, TNIP3, TNS1, TOM1, TOM1L2, TOMM40L, TOP1MT, TOR1AIP1, TOR2A, TPD52L1, TPD52L2, TPM4, TPRA1, TREM1, TRIM25, TRIM33, TRIM45, TRIM62, TRIM8, TRIO, TRIP13, TRIP4, TRMO, TRPC3, TRPM7, TRPV2, TRPV6, TSC22D3, TSHZ2, TSLIG3C, TSPAN3, TSPAN5, TSPYL5, TTC13, TTC19, TTC23L, TTC31, TTC39A, TTC4, TUBB1, TUBB2A, TVP23A, TXNDC5, TYW2, U2AF1, UACA, UBA5, UBAP1L, UBE2J1, UBE2L3, UBE2V1, UBE2W, UBE4A, UBE4B, UBN1, UBP1, UBR5, UBXN11, UGT1A6, UNK, UPF2, UPRT, UQCC2, USP10, USP3, USP32, USP33, USP40, USP47, USP7, VAMP5, VAMP8, VAPA, VDAC2, VEGFC, VILL, VIRMA, VIT, VPS54, VPS72, VSIG10, VSX1, VWA3A, WAC, WDR1, WDR47, WDR53, WDR91, WDR93, WFDC13, WIPF1, WNT3, WNT6, WRAP53, WWOX, XAF1, XCL1, XIAP, XPA, XPC, YBX3, YEATS4, YPEL2, YPEL3, YPEL5, YWHAQ, YWHAZ, ZBED6, ZBTB43, ZC2HC1A, ZC3H12D, ZC3H13, ZC3H8, ZCCHC10, ZFP1, ZFP62, ZFTA, ZHX1, ZKSCAN1, ZNF157, ZNF18, ZNF22, ZNF331, ZNF358, ZNF367, ZNF419, ZNF436, ZNF45, ZNF507, ZNF512B, ZNF565, ZNF572, ZNF655, ZNF662, ZNF688, ZNF689, ZNF704, ZNF707, ZNF710, ZNF764, ZNF782, ZNF785, ZNF79, ZNF792, ZNF804B, ZNF823, ZNF853, ZNRF1, ZXDB

Column: 1471-2407-14-278-S4.xlsx-Sheet1-Unnamed_2
Genes (1426): AAGAB, ABCA12, ABCA4, ABCB9, ABCC11, ABCC3, ABHD11, ABHD16A, ABLIM1, ABLIM3, ABRA, ABT1, ACAD10, ACAD9, ACADVL, ACOT2, ACOX1, ACP2, ACP6, ACSS1, ACTG1, ACTR1A, ACVR2B, ACY3, ADAMTS16, ADAR, ADCK1, ADGRA3, ADGRF1, ADGRF3, ADGRG1, ADIPOR1, ADRA1B, AEBP2, AGBL5, AGO2, AGPAT2, AGR2, AGR3, AHCY, AHCYL2, AHNAK, AHNAK2, AHR, AHSA1, AIF1L, AKAP1, AKAP5, ALAS1, ALDH1L2, ALDH3A2, ALDH4A1, ALKBH1, ALOXE3, AMBRA1, AMER2, AMFR, AMHR2, AMOTL1, ANG, ANK3, ANKDD1B, ANKH, ANKRD1, ANKRD2, ANKRD28, ANKRD35, ANKRD50, ANO6, ANP32E, ANXA6, ANXA9, AP2S1, AP3D1, AP3M1, APMAP, AQP11, ARFGAP2, ARHGAP12, ARHGAP27, ARHGAP32, ARHGAP40, ARHGEF11, ARHGEF18, ARHGEF37, ARHGEF6, ARID1A, ARID5A, ARL15, ARL3, ARL4A, ARL6IP1, ARPIN-AP3S2, ARRB1, ARRDC3, ARSG, ARV1, ASAP1, ASPM, ASTN2, ATAD2, ATF6, ATG16L2, ATG4C, ATOX1, ATP1B1, ATP5IF1, ATP5MC1, ATP6AP1, ATP6AP2, ATP6V0E1, ATP6V1A, ATP6V1F, ATP9B, ATRAID, ATXN1, AVPR1B, B3GALNT2, B3GNT6, B4GALNT3, B4GALT1, B4GALT5, BACE1, BAG3, BAHCC1, BAHD1, BAMBI, BANP, BASP1, BATF, BAZ1A, BBIP1, BBS1, BBS4, BCAS4, BCL2, BCL2L1, BCL3, BCL9L, BCOR, BFSP1, BHLHE40, BHLHE41, BICRA, BIRC5, BLNK, BLTP3B, BLVRA, BMP4, BMPR1B, BOD1, BORCS6, BORCS8-MEF2B, BRD3, BRDT, BRI3BP, BRWD1, BSCL2, BSG, BST2, BTF3, BTG1, BTG2, BTNL8, BTRC, C11orf24, C12orf71, C14orf180, C18orf63, C1orf116, C1orf21, C2CD2, C3orf52, C5orf24, C5orf63, C6orf132, C6orf141, C8orf76, CA12, CA14, CAB39L, CABLES1, CABP1, CACNB2, CACUL1, CACYBP, CADM1, CADPS2, CALCOCO2, CALM1, CALM2, CAMK2N1, CAP1, CAP2, CAPN2, CASZ1, CATSPER3, CBLL1, CBR4, CBX4, CCDC125, CCDC174, CCDC190, CCDC197, CCDC82, CCDC85A, CCDC85C, CCDC86, CCN5, CCNB1IP1, CCND3, CCNF, CCR5, CCR7, CCT5, CD276, CD2AP, CD55, CD59, CD9, CD99L2, CDC42, CDC42BPA, CDC42EP3, CDC42EP4, CDC42SE2, CDCA4, CDH1, CDH26, CDHR1, CDK5RAP2, CDKL1, CDKN1A, CEBPB, CELF1, CENPL, CEP290, CEP97, CERK, CERS5, CFAP157, CFAP45, CFAP90, CFI, CFLAR, CGN, CHCHD5, CHD1L, CHD3, CHGA, CHMP4B, CHMP6, CHN2, CHPT1, CHRD, CHST6, CHSY1, CIPC, CISH, CITED2, CKB, CLCC1, CLCF1, CLDN11, CLDN4, CLDN5, CLEC2D, CLHC1, CLIP1, CLIP4, CLK3, CLMB, CLMN, CLN3, CLPB, CLPP, CLPTM1, CLYBL, CMSS1, CNOT11, CNR2, COBL, COG1, COL12A1, COL6A3, COL9A3, COMMD1, COMTD1, COQ5, COQ7, COX16, COX7C, CPEB3, CPEB4, CPLANE1, CPLX3, CPNE2, CPNE7, CPOX, CPSF4L, CPSF6, CPT1A, CREB3L1, CREB3L3, CREBRF, CRIM1, CRIP1, CRISP3, CRKL, CRYZL1, CS, CSAD, CSE1L, CSF3, CSMD3, CSRP1, CST6, CSTF1, CTBP2, CTDSPL, CTNNAL1, CTR9, CTSB, CUEDC1, CXCR5, CYB561, CYP19A1, CYP27B1, CYP4F8, CYRIB, DAP3, DBF4B, DBI, DBNDD2, DBR1, DCAF4, DCAKD, DCLK2, DCP1A, DCP2, DCTN6, DCUN1D5, DDR1, DDX39A, DDX41, DEDD2, DEGS2, DENR, DERA, DGKA, DGKZ, DHCR24, DHH, DHRS1, DHRS7B, DIO2, DIXDC1, DLG1, DLG5, DLX3, DLX4, DMPK, DNAJC17, DNAJC5B, DNM1L, DOP1B, DPAGT1, DPF2, DPP9, DPRX, DRC4, DSTN, DTD2, DUSP2, DUSP5, DYNC2H1, DYNLL1, DYRK1A, E2F2, EBP, ECH1, ECSIT, EDAR, EDARADD, EDN2, EEF1A2, EFCAB10, EFEMP1, EFNA1, EFNA3, EFNB2, EGLN1, EHF, EID3, EIF1AD, EIF2AK3, EIF2B2, EIF2B5, EIF2S2, EIF3E, EIF4B, EIF4E, ELAC1, ELF3, ELMOD2, ELOVL5, EMP3, ENAH, ENTPD7, EPB41L4B, EPB41L5, EPHB6, EPOR, EPPK1, EPS15L1, EPS8, ERAP1, ERAP2, ERBB2, ERLN, ERP27, ERRFI1, ESR1, ESRP2, ETFDH, ETNK2, ETV4, EVA1C, EVI2A, EVI5L, EVPL, EXOG, EXOSC2, EXT1, F7, FAF2, FAH, FAM110A, FAM131A, FAM151B, FAM204A, FAM20B, FAM32A, FANCI, FARP2, FASN, FAXDC2, FBP1, FBXO43, FDFT1, FHL2, FIGNL2, FIS1, FKBP3, FLOT1, FMN1, FMN2, FMNL1, FMO5, FOS, FOXA1, FOXC1, FOXE3, FOXN4, FOXP2, FOXP4, FREM2, FRMD6, FRS2, FRYL, FSIP1, FTCDNL1, FXYD2, FZD2, FZR1, G3BP1, G6PC3, GATA3, GATAD2A, GCH1, GCNT2, GDPGP1, GEM, GHR, GIMD1, GIN1, GJA3, GK5, GLG1, GLI3, GLIPR1L1, GLRX2, GLRX3, GLTP, GMFB, GNA13, GNAS, GNAT3, GNB1L, GNPNAT1, GOLIM4, GOLM1, GPBP1, GPD1L, GPD2, GPER1, GPR160, GPR37L1, GPR65, GPRC5A, GPRIN2, GPSM2, GPT2, GPX2, GRAMD1C, GRAMD2B, GREB1, GRHL2, GRIK3, GRK6, GSK3B, GSR, GSTA4, GSTM5, GSTP1, GTF2A2, GTF3A, GTPBP4, H2AC15, H2AC6, H3-3B, H3C3, H4C3, H4C4, H4C5, HAPLN2, HAUS1, HAUS6, HBEGF, HBS1L, HCAR1, HDAC11, HDAC7, HECTD1, HECTD3, HEG1, HELLS, HES1, HES5, HEXIM1, HHIPL1, HILPDA, HINT1, HIPK3, HIVEP1, HJV, HK1, HMCN1, HMG20B, HMGB2, HMGCR, HMMR, HMOX2, HNRNPF, HNRNPH1, HNRNPL, HOGA1, HOMER1, HOXA1, HOXB1, HPD, HSD17B13, HSD17B4, HSF1, HSPA4, HSPB1, HSPB8, HTR5A, HUWE1, HYCC1, HYOU1, ID3, IDE, IDH2, IER3, IER5, IFIT5, IFT122, IFT25, IFT43, IGF1R, IGFBP2, IGFBP3, IGFBP4, IGHMBP2, IGSF3, IKZF2, IKZF3, IL12A, IL17RE, IL26, IL34, IL38, ILF2, IMP3, INO80, INO80C, INPP5J, INSIG1, INSL6, INTS1, INTS4, INTS6, IPMK, IQSEC2, IRF1, IRF2BP2, ITGA2, ITGB1, ITLN2, ITPRIPL2, ITSN1, IVNS1ABP, JARID2, JPH2, JUP, KALRN, KANK1, KAT6B, KBTBD4, KCNC3, KCNC4, KCNG4, KCNJ15, KCNK9, KCTD14, KCTD3, KDELR2, KDM2A, KIAA1549L, KIF23, KIF2C, KLC1, KLC2, KLF6, KLF9, KLHDC4, KLHL2, KLHL25, KLHL28, KLK13, KMT5C, KRABD2, KRT1, KRT18, KRT19, KRT23, KRT24, KRT3, KRT32, KRT37, KRT7, KRT8, KRTAP3-1, KRTAP3-2, KTN1, KXD1, KYNU, LAMB1, LAMP1, LARP1, LARP4, LATS1, LCMT1, LCMT2, LEPR, LETM2, LFNG, LGALS3, LGALS8, LGI1, LGI2, LHFPL7, LHX6, LIMA1, LIPA, LIPT2, LMBR1L, LMCD1, LPAR1, LPAR6, LRATD2, LRBA, LRIG2, LRRC4, LRRC43, LRRFIP2, LRTOMT, LSM14A, LSMEM1, LTA4H, LURAP1L, LYN, MACC1, MAL, MAML3, MAN2A1, MAP2K6, MAP3K1, MAP3K12, MAP3K14, MAP3K3, MAP4K5, MAPK10, MAPK13, MAPK14, MAPK1IP1L, MAPK9, MAPRE3, MARCHF10, MARK2, MARK4, MARVELD3, MATCAP2, MB21D2, MBOAT1, MCEE, MCM3, MCUR1, MDH1, MDM4, ME3, MECOM, MED13L, MED23, MESP1, MESP2, METAP2, METTL13, METTL27, MFAP4, MGAT4A, MGLL, MGP, MGST1, MIDEAS, MIF4GD, MINDY1, MINDY3, MINDY4, MIOS, MIXL1, MLKL, MLXIP, MMP19, MOCS1, MPP2, MPP7, MPV17L2, MR1, MRFAP1, MRI1, MRPL48, MRPL58, MS4A7, MSI2, MSL1, MT2A, MTA1, MTDH, MTERF4, MTMR1, MTMR11, MTMR4, MTREX, MTRF1L, MTRFR, MUC20, MXI1, MYBPH, MYC, MYCBPAP, MYO1E, MYORG, MYOZ3, MYT1, NAA38, NAALADL2, NAB2, NADK, NADSYN1, NAP1L4, NAT9, NAV2, NBN, NCAPH, NCMAP, NDFIP1, NDST1, NDUFB5, NDUFC2-KCTD14, NEDD4L, NEDD9, NEK1, NEMF, NFATC2IP, NFIB, NFKBIA, NFKBIL1, NHERF1, NHLRC4, NHSL3, NIBAN1, NIBAN2, NIF3L1, NIPAL2, NIPSNAP1, NMNAT1, NOS1AP, NOX5, NPLOC4, NPTX2, NPY1R, NQO1, NR2F2, NRAP, NSUN6, NTSR1, NUAK2, NUBPL, NUDT3, NXPE3, NXPH3, NYNRIN, OAS3, ODAPH, OLFML2A, ORAI1, OS9, OSBPL11, OSBPL2, OTOS, OXR1, P2RX2, P2RX7, P2RY6, PACSIN2, PAG1, PAK4, PALLD, PALM2AKAP2, PALS1, PANK1, PANK3, PAQR9, PARD6B, PATJ, PBLD, PCBP2, PCDHGA1, PCF11, PCGF1, PCNX4, PDCL3, PDE4D, PDE4DIP, PDE6A, PDF, PDGFB, PDLIM5, PDP2, PDZK1, PEX3, PEX7, PFDN1, PFKFB3, PGC, PGF, PGLYRP2, PGS1, PHACTR1, PHACTR2, PHOSPHO1, PHOSPHO2-KLHL23, PHTF2, PIAS1, PIGP, PIGT, PIGY, PIK3C2G, PIK3CA, PIK3IP1, PIK3R1, PIKFYVE, PIP, PIP5K1A, PKD1L1, PKD2L2, PKM, PKP2, PLA2G2A, PLA2G3, PLA2G4F, PLA2G6, PLAAT2, PLAC8, PLCD3, PLEC, PLEKHF1, PLEKHG7, PLEKHH1, PLEKHH2, PLPP3, PLPP4, PLS1, PMEL, PMEPA1, PNMA1, PNPLA1, POLA2, POLR1C, POLR3B, POLR3C, PPA1, PPAN-P2RY11, PPARD, PPCDC, PPFIBP2, PPIC, PPM1A, PPP1R10, PPP1R14C, PPP1R14D, PPP1R15A, PPP1R15B, PPP2R3A, PPP2R5E, PPP3CA, PRCC, PRCP, PRDM7, PRKAB2, PRKCI, PRLH, PROC, PROX1, PRPF38B, PRPSAP2, PRR15L, PRRC1, PRRC2C, PRSS23, PRSS41, PRTG, PSAP, PSD, PSMA1, PSMB2, PSMC4, PSMC6, PSMD12, PSMG1, PSMG4, PSPC1, PSTK, PTBP1, PTBP3, PTGES, PTGIS, PTGR2, PTGS2, PTMS, PTP4A2, PTPN21, PTPN3, PTPRH, PTPRQ, PXMP4, QPRT, QRICH2, QSOX1, RAB14, RAB20, RAB36, RAB3IP, RAC1, RAD18, RAD23B, RAD51B, RANBP2, RANBP9, RAPGEF1, RAPGEF3, RAPGEF5, RARA, RASAL3, RASEF, RASL11B, RASSF1, RASSF3, RASSF8, RBIS, RBL2, RBM27, RBM39, RBM45, RBM47, RBM8A, RCSD1, REEP3, REEP5, REN, RERG, RESF1, RFESD, RFWD3, RGS1, RGS2, RGS20, RGS3, RHBDD2, RHBG, RHOC, RHOD, RHOH, RIGI, RIIAD1, RILPL2, RIPK2, RNF10, RNF103, RNF114, RNF213, RNF43, RNF7, ROR2, RORC, RPH3AL, RPL10A, RPN2, RPRD2, RPS13, RPS6, RPTOR, RSRC1, RTN4, S100A10, S100A11, S100A16, S100A9, S100P, SAA2-SAA4, SAE1, SAMD8, SARM1, SASH1, SBNO2, SBSPON, SCAF11, SCAF8, SCFD1, SCFD2, SCMH1, SCPEP1, SCRN2, SCTR, SDC4, SDE2, SDF2L1, SDR42E1, SDR9C7, SEC14L1, SEC16A, SELE, SELENOP, SELENOV, SELPLG, SEMA3C, SEMA3F, SEMA5B, SEMA6A, SENP5, SEPTIN9, SERINC5, SERPINA9, SET, SFMBT2, SFRP2, SGK3, SGMS1, SGMS2, SGPL1, SH2D3C, SH2D4A, SH3BP2, SH3BP5, SH3GLB2, SH3RF2, SHC1, SHC3, SHISA5, SHPRH, SIAH2, SIDT1, SIDT2, SIK3, SIN3B, SIX1, SIX4, SLBP, SLC11A2, SLC13A1, SLC13A2, SLC1A5, SLC20A2, SLC25A25, SLC25A29, SLC25A3, SLC25A30, SLC26A9, SLC2A13, SLC35A2, SLC35A3, SLC35D1, SLC35D4, SLC35F6, SLC36A1, SLC36A2, SLC38A12, SLC38A2, SLC40A1, SLC44A1, SLC44A2, SLC45A4, SLC48A1, SLC4A8, SLC52A3, SLC5A3, SLC60A1, SLC66A3, SLC7A5, SLC7A6, SLC7A8, SLC9A3, SMAD7, SMAGP, SMARCA5, SMCO3, SMIM15, SMYD3, SNRNP70, SNRPD2, SNW1, SNX10, SNX24, SNX3, SNX31, SOAT1, SOCS7, SORBS2, SORBS3, SORL1, SOWAHB, SOX2, SP140L, SPAG1, SPARCL1, SPATC1, SPCS3, SPINK1, SPRY4, SPTLC2, SRCIN1, SRGAP3, SRI, SRP54, SRP72, SRP9, SRPK1, SRPK2, SRRM1, SRSF1, SSUH2, ST3GAL1, ST3GAL2, ST6GAL1, ST6GALNAC1, ST6GALNAC2, ST6GALNAC4, ST8SIA6, STAT6, STC1, STING1, STK3, STK40, STOX1, STXBP4, STXBP5, SUCO, SULT2B1, SVEP1, SYF2, SYNE2, SYNGR1, SYNPO, SYPL1, SYT12, SYTL2, TACC1, TACC2, TACR2, TACSTD2, TAF13, TAGLN2, TARP, TARS2, TASP1, TBC1D12, TBC1D14, TBL1XR1, TBX3, TC2N, TCF7, TDRKH, TEAD4, TENT5C, TEX11, TEX2, TF, TFAP2A, TFB2M, TFF1, TFF3, TGFB2, THAP3, THEM4, TICRR, TIMM9, TJP1, TLE1, TLE3, TLR6, TM7SF2, TM9SF3, TMED3, TMED4, TMEM106B, TMEM106C, TMEM107, TMEM134, TMEM150C, TMEM161A, TMEM171, TMEM186, TMEM205, TMEM217, TMEM229B, TMEM270, TMEM86A, TMEM87A, TMEM94, TMPRSS13, TMPRSS2, TMPRSS3, TMTC2, TNFSF10, TNFSF14, TNK2, TNNT2, TNPO1, TNPO2, TNRC18, TNRC6B, TNS3, TOB1, TOMM6, TOPORS, TP53INP1, TP53INP2, TP53TG5, TP63, TP73, TPD52, TPM1, TPM3, TPRG1, TRA2B, TRAF4, TREM2, TRERF1, TRHDE, TRIB1, TRIL, TRIM32, TRIM37, TRIM55, TRIM7, TRIQK, TRPS1, TRPV3, TSC22D1, TSG101, TSKU, TSLIG1, TSPAN1, TSPAN15, TSPEAR, TSPYL4, TTC39B, TTC8, TTC9, TUBA1C, TUBB, TUFT1, TUT1, TXNIP, TXNRD1, UBAC2, UBALD2, UBE2H, UBE2T, UBL3, UEVLD, UGCG, UIMC1, UMODL1, UNC13D, UPB1, UPK3A, UQCRHL, USP15, USP2, USP25, USP43, USP44, USP6NL, UTP3, UTRN, UVRAG, VAMP4, VCF1, VEPH1, VEZF1, VIPAS39, VIPR1, VOPP1, VPS11, VPS36, VPS37A, VPS37C, VSTM2L, VTCN1, WASHC4, WDFY2, WDR20, WDR74, WDSUB1, WEE1, WFS1, WIPI1, WIZ, WNT10B, WNT7A, WT1, WWP1, XBP1, XPO1, XRN2, XTBD1, XYLT1, YBEY, YEATS2, YLPM1, ZAP70, ZBED2, ZBTB10, ZBTB2, ZBTB25, ZBTB6, ZBTB7B, ZBTB7C, ZC3H14, ZC3H15, ZDHHC16, ZDHHC22, ZDHHC3, ZDHHC7, ZFAND6, ZFHX3, ZFPM1, ZFX, ZG16B, ZGPAT, ZHX2, ZHX3, ZMAT4, ZMYND11, ZMYND8, ZNF141, ZNF184, ZNF281, ZNF292, ZNF322, ZNF341, ZNF365, ZNF385A, ZNF398, ZNF410, ZNF44, ZNF444, ZNF485, ZNF552, ZNF608, ZNF619, ZNF648, ZNF669, ZNF703, ZNF736, ZNF737, ZNF750, ZNF76, ZNF778, ZNRF3, ZSCAN30, ZSWIM1, ZXDC
